Paper: PMC4302704
Gene lists read by software from the paper's tables and supplementary files (Rummagene). Names were converted to human gene symbols, whatever the organism studied; row order is not kept.

Column: 13048_2014_110_MOESM2_ESM.xlsx-Ark1-Unnamed_1
Genes (181): ALMS1 ANAPC1 ANAPC10 ATRIP AURKA AURKB B9D2 BIRC5 BTRC BUB1 BUB1B BUB3 CALCA CCNB1 CCNB2 CCND2 CCND3 CCNT2 CDC25A CDC25C CDC45 CDCA8 CDK1 CDK2 CDK5RAP2 CDK6 CENPA CENPC CENPH CENPI CENPK CENPQ CEP57 CEP70 CEP72 CETN2 CKAP5 CKS1B CNTRL CPSF1 CPSF2 CSTF2 CSTF3 CTDP1 DHFR DHX38 DSN1 DYNC1H1 E2F1 E2F3 E2F4 EHMT2 ELOA ELOB ERCC6 GINS2 GMNN GTF3C2 H2AC19 H2AC20 H2AC6 H2AC7 H2AX H2AZ1 H2BC11 H2BC13 H2BC14 H2BC21 H2BC3 H2BC5 H2BC9 H3-3B H3C11 H3C12 H3C2 H3C3 H3C7 H3C8 H4C1 H4C11 H4C13 H4C15 H4C2 H4C3 H4C4 H4C5 H4C6 H4C8 H4C9 HSPA2 KAT2B KNTC1 LIG1 LIN9 LSM10 LTF MAD2L1 MAPK3 MCM2 MCM3 MCM4 MCM5 MCM7 MCM8 MFGE8 MNAT1 NDC80 NELFCD NFIB NINL NUDT21 NUF2 NUMA1 NUP107 NUP133 NUP43 NUP85 OIP5 ORC2 ORC5 ORC6 POLA1 POLD2 POLD3 POLD4 POLE2 POLE3 POLR3E POLR3H POLRMT POU2F1 PPP1CC PPP2R1B PPP2R5E PRIM1 PSMB1 PSMB8 PSMC5 PSMD1 PSMD2 PSMD9 PTTG1 RAD21 RAD9A RBL1 RBL2 RFC1 RFC3 RFC4 RFC5 RPA1 RPA3 RRM2 SGO2 SKP2 SLBP SMARCA5 SNAPC3 SNAPC4 SPC24 SPC25 SPDL1 SSRP1 STAG1 STAG2 STAG3 SUPT5H SYNE2 TAF6 TERF2 TP53 TUBB TUBG1 TUBGCP2 TUBGCP3 UBE2C UBE2D1 UBE2I YWHAE ZNF143 ZW10
